Paper: PMC11420890
Source: Rummagene, which extracts columns of genes from supplementary tables. Genes are given as human symbols even where the study used another organism, and not in the table's order.

Column: SC-015-D4SC04221B-s001.pdf-9-Atom
Genes (10): C12orf57, C2, C3, C4A, C5, C6, C7, C9, PLAC8, SUPT20H

Column: SC-015-D4SC04221B-s001.pdf-9-Atom_1
Genes (12): BBS9, C12orf57, C2, C3, C4A, C5, C6, C7, C9, PLAC8, SUPT20H, TBL1XR1

Column: SC-015-D4SC04221B-s001.pdf-10-Atom
Genes (11): BBS9, C12orf57, C2, C3, C5, C6, C7, C9, PLAC8, SUPT20H, TBL1XR1

Column: SC-015-D4SC04221B-s001.pdf-10-Atom_1
Genes (11): BBS9, C12orf57, C2, C3, C4A, C5, C6, C7, C9, PLAC8, SUPT20H

Column: SC-015-D4SC04221B-s001.pdf-10-Atom_2
Genes (10): BBS9, C12orf57, C2, C4A, C5, C6, C7, C9, SUPT20H, TBL1XR1
